Source: Rummagene, which extracts columns of genes from supplementary tables. Genes are given as human symbols even where the study used another organism, and not in the table's order.

Genes (15): GNA15, CD47, SERPINB9, ITGA3, FZD1, SERPINE1, F8, MSN, FZD2, PLAU, FLNA, MYL9, HSPG2, RAC2, LAMC2
Column: oncotarget-08-53180.nxml--Gene_symbol
Caption: we identified 8 pathways and 15 genes that were significantly enriched (Table 3A and **3B**)  Downregulated genes by si-ANLN transfectant in enrichied KEGG pathwaysGEOFZD1MYL9CD47RAC2LAMC2ITGA3FLNAGNA15PLAUFZD2HSPG2SERPINB9MSNSERPINE1F8

Paper: PMC5581102
